Source: Rummagene, which extracts columns of genes from supplementary tables. Genes are given as human symbols even where the study used another organism, and not in the table's order.

Genes (3): C3, C4A, C5
Column: ja2c02258.nxml--catalyst
Caption: (C3a–c) left the performance largely unchanged, complex C2b featuring a bulky triphenylacetamidate proved unreactive (**Table 1**)  Screening of Different Heteroleptic Catalysts in the Formation of Stannylated Cyclopropane 2a; R = (R)-1,2,2-TriphenylcyclopropylaC1C2aC2bC3aC3bC3cC5aC5bC4

Paper: PMC9052758
